Paper: PMC8181206 (part 2 of 2)
Gene lists read by software from the paper's tables and supplementary files (Rummagene). Names were converted to human gene symbols, whatever the organism studied; row order is not kept.

Column: CTM2-11-e422-s008.xlsx-Sheet1-Table_S4_List_of_genes_that_are_differentially_expressed_in_B_cell_sub-clusters_related_to_Figure_5
Caption: as well as DE (differentially expressed) genes in each cluster (Figure S2A and Table **S4**)  Supporting information  Click here for additional data file
Genes (1307): HSPE1 ARHGAP25 CORO1A POU2F2 UCP2 C11orf24 SON CYLD SECISBP2 SOCS4 PCM1 GGA2 POLR1F CD44 ITGA6 BTG1 TTN MECP2 TRAF4 H3-3B TMED2 CNOT6L BIRC3 UBE2I HSPA1B PKN2 GBP4 SF3B1 JCHAIN USP9X ERP29 HERPUD1 DDX39B RPN2 CYRIA HNRNPA1 WASHC4 SF1 ITGA4 CTSS CREBBP GTF2B TFRC SEL1L3 WDR43 TGFB1 PPP1R15B SELENOF UQCRB DAP RAB21 PFN1 PPIG CDK2AP2 HSPD1 FKBP7 STAT3 FNBP4 NUCB2 CEP350 TRAF5 RGS19 USP8 MARCHF9 PMEPA1 TMEM205 PJA2 MYDGF METAP2 PIM1 HLA-DQA1 PPP1R10 SLC25A3 HDLBP TMED4 HLA-DQB1 CELF2 RPS14 TMSB10 GPBP1 SP140L FAM89B AFF4 MZT2B AMD1 HVCN1 MAP3K8 MAP1LC3B RPL41 RNASET2 TBC1D22A CD19 INTS6 TSC22D3 MT-ND6 KLF13 ACTB TOB2 RPS16 HLA-DRA NGLY1 CXXC5 SRSF7 CAPG RASGEF1B RSRC2 KDM6B TAF7 CHD4 VPS13C CD63 PCBP2 EMD FGFR1OP2 RPS6 TMA7 MZB1 SPCS3 RPL27 RBM38 PRDX1 GOLGA2 HMGB1 PDE4B PAX5 HOPX ZBTB43 SERBP1 PLIN2 SND1 JUND NSMCE3 N4BP2L1 SMARCE1 HNRNPUL1 SMC3 SFPQ USP36 PLEKHF2 MEF2A UBE2N NT5C ICAM1 SQSTM1 ELOVL5 VPS35 RPN1 FTL TRAM2 RPS26 RAD21 NFE2L2 TPST2 LIMD2 ANKRD13A ACAP1 SLC75A1 IRF4 CXCR5 HSPA9 IRF2BP2 SUZ12 EDEM1 SLC1A5 RBM33 H2AC18 BRI3 BCL2L11 WIPF1 TOMM20 NIBAN1 RPL37 SMG1 NACA HNRNPR PSMD8 COTL1 UBE2Z EEF1A1 SREK1 ERO1B SP140 TNFRSF1B CNPY2 RPSA PLPP5 ORMDL1 MIDN COPA BLOC1S6 MYCBP2 JSRP1 CNTRL SMIM14 TMEM238 ATF7IP TNFAIP3 RPS10 TPR MXD1 RPS8 JMJD1C KRT10 CREM CREB3L2 PREX1 UBE2D2 CNBP FCHSD2 DDX51 TOPORS TTC14 FIS1 SNX29 RPL23A SLC38A1 PRDM11 ANKRD37 COX7C TOP1 ADAR COBLL1 CEBPZ TNRC6B KDELR2 UBE2M BTG3 FNBP1 CYBC1 RHOH BRD2 SH3BP5 OSER1 ZNF267 PDIA6 H2BC12 CHST12 NFKB2 SET MT-ND1 MT-CYB XPO1 STK17A ATP5F1E PTMA GOLGB1 CLEC12A FADS3 KLHL24 DNAJC21 BCL11A YWHAZ H4C3 RPS28 FOXP1 CKAP2 PPP1R12A NR4A3 HOOK3 GPSM3 UBXN4 RPL6 CLEC2B SLC25A4 ZBTB10 KAT6A EIF1 PRDX4 HLA-DRB1 S100A6 GADD45B TCF25 ZFP36L2 CCAR1 YTHDC1 FCMR OSBPL8 SERF2 DIAPH1 PIKFYVE NCF1 ID3 RRBP1 RASSF6 ZBP1 ARFGAP3 SLC2A3 KPNA4 YBX1 GLRX TSPAN33 CLPTM1L SERP1 RAC2 EIF3B CFL2 TCF3 BTK BBX P2RX5 HNRNPDL TMEM258 MEF2C TXNL4A HYOU1 UVRAG USP7 PRPF38B FCRL5 SPATS2 FOXO3 RGCC ANKRD36 REL IGF1R ATRAID CCT5 IVNS1ABP SNRNP200 ITGB1 HLA-F IER5 FCRL2 PABPC1 AKAP9 RPS23 BST2 SRP14 GNG5 EZR RBM5 JPT1 SMARCB1 AKIRIN1 MIS18BP1 ZFAND5 RPS11 GLS PRDX2 SEC61G JOSD1 FAM107B NDUFC2 RPL27A DUSP2 MAP3K2 CDKN1A DEK RPL17 SLC7A5 MEAF6 SRSF2 UBB FCRLA CSNK1D RUNX3 MAP2K2 EIF2AK4 BHLHE41 SPCS2 TOR3A SNX2 TUBA1B ZFP36L1 NDUFV3 CCR1 RLF CTBS EP300 SEC24A FGL2 CTNNB1 ERLEC1 EIF2S3 CDK11A CD48 FOS LRRFIP1 TMEM156 SPEN TGOLN2 CCNI PNISR HSPA5 HIVEP1 BCAS2 NFKB1 GLCCI1 TMED10 DENND4A RPL3 KDM2A MBP COX4I1 DNAJC4 HSP90AB1 FNDC3A ENTPD1 DDT ADD1 PTPRCAP EVI2B MT-ND4L KTN1 DAPP1 GRK2 BRD1 TNFRSF13C ZMYM2 ELF1 CDKN2D PNP UQCRQ GLIPR1 SESN3 TPT1 A1BG SKAP2 GAPDH LMAN2 RPS24 RPL29 RBM6 PHF1 LGALS1 TOMM7 NPM1 KPNB1 KDM5A DUSP4 UFM1 CHST2 PELI1 CD22 TRIB1 PNRC1 PIK3CG MFAP1 SMARCC1 RERE ECI1 TUBA4A SEC62 FKBP14 DAD1 ATP1A1 VPS37B C5orf24 PTPN1 BIRC6 HLA-E FCER2 LPIN1 ACADVL CD47 SDCBP RAPGEF1 CHD2 FCRL1 CYBB ATOSA NR4A1 TACC1 PHF20 EML4 YPEL3 SEC11C IRF8 TAPBP NACA2 FLNA SMAP2 STIP1 RPL22L1 TNFRSF13B CUL3 ATM BCL2 KPNA2 RALGPS2 CYTH1 RPL13A SYPL1 H2BC11 RAB11FIP1 ORAI2 IER3 MT-ND5 INPP5D USP34 AHNAK ANTKMT TCEA1 PRDM1 SNX9 WDR33 SYNGR2 TMSB4X AIG1 SRSF11 MESD ORAI1 CNPY3 RILPL2 HSP90AA1 RPL10A MRFAP1 BCLAF1 CXCR4 CD81 MDM4 SENP6 TMEM243 CD55 SLC25A36 COXFA4 DOCK8 PCSK7 HLA-DMA ZNF721 MALT1 RANBP2 EIF1B KIF5B CNOT2 TMEM147 PKIG RASGRP1 SSH2 MDM2 PMM2 TYMP ATOX1 UBE2K BDP1 BPTF PAK2 MAN1A2 USP15 YWHAB ZNF24 DNAJB4 PARP1 DNAJC15 MARF1 GAS6 HBA1 BLK HERC4 BTG2 TRAM1 ATP5ME HM13 MARCKSL1 CADM1 SETD2 SNX3 MT-ATP8 TMBIM6 CFLAR TLN1 ANAPC16 RALGAPA1 RPS29 WHAMM GCC2 ATXN2 MPG LPP TNFRSF17 UQCRH TXNIP TAF10 FOSB HNRNPH1 AKAP17A PRKCB SINHCAF PRMT2 LGALS3 PIM2 RPL12 NASP TIMP2 MLEC ARID4B USP11 DNAJB1 POU2AF1 FTH1 CYFIP2 HLA-DRB5 RPS4Y1 LTB CSK SAT1 ZBTB24 AQP3 SERPINB9 CNN2 ROCK1 RPL39 GLA EIF4A2 CD38 CCR7 RPL9 ALG13 TMEM208 CD69 BORCS7 SLC25A5 CCT6A RPS2 NANS HLA-DPA1 MAPKAPK2 TRA2A OS9 RPSA2 PXK ARRDC2 MPHOSPH8 RNMT UPF2 RBIS RYBP CD53 SFSWAP PPIB FAM76B C1orf122 EDEM2 POLR1H MAP3K1 DUSP5 UBA6 TMEM14C SLBP NFKBIZ TLR10 DNAJC7 BUD23 LNPEP PAF1 SSR3 ZNF207 DDX24 SERTAD1 NAA50 TRAF3IP3 DRAM2 BRD7 NR4A2 CCDC50 NDUFB11 IDS SEPTIN9 RPL19 ARSA HSPH1 NKTR CDKN1B SPTAN1 JUN SRGN RAN TRABD TPM4 TAGLN2 ATF4 MOB1A ELL2 HSPA4 LBH CD40 CPEB4 BTN2A2 POLR2L DDOST TAF1D CTDNEP1 MED13 G3BP2 SLC4A7 RPL22 ISCU H2BC5 FYTTD1 SIK1 CD83 ZRANB2 CCNL1 ATP5MJ LY9 LUC7L3 RPL7A NUFIP2 DDX52 NBEAL1 EHMT1 REX1BD H2AC6 MTCH1 TMEM140 DUSP1 PRNP SPINK2 DDX17 RPL4 SWAP70 UBALD2 PHACTR1 MT-CO2 POLR2A MAN1A1 VAMP2 AHSA1 STK4 DUSP21 EIF2S2 LCP1 PTPRC STRBP AHCYL1 NIPBL RPLP1 LYN ASH1L NFATC2IP MED13L BRD4 DESI1 SPOCK2 MTPN BCAS4 PPP4R3A SPIB EIF4A3 HNRNPA3 SGK1 ZEB2 RFTN1 SRRM2 RPS7 PHGDH RPS3A BOD1L1 RPL13 SRPRA R3HDM4 DHRS7 RNF213 FNDC3B LMNA DERL3 BCL2A1 RSF1 MBNL1 SDE2 RPS21 PPP4R2 CUTA TRAPPC10 AKAP13 ACBD3 RER1 RABAC1 DNAJA1 HSPA8 ARF6 FXR1 SELENOM HNRNPU EBF1 PDXK RPLP2 NPIPB5 PGLS ST13 SPAG9 WNK1 ICAM3 KLF2 REV3L NEIL1 RBM39 VKORC1 CALR SCAF11 WASF2 BASP1 LYL1 DERL1 BRD9 HMGB2 HAX1 KHDRBS1 RPS27A IGLL5 TSC22D2 ANP32B ARHGEF1 EPC1 USF2 STX11 MARCHF11 N4BP2L2 CTSZ NFAT5 CNOT4 KMT2B RGS2 ZBTB44 PARP15 TRIM44 XRN1 RPS18 SPCS1 ATP5MC2 DDX5 NIN DUSP11 VIM GNAI2 H3-3A RICTOR PRKX OTUD1 DNAJB9 PABPC4 FOXN3 FUS CHD1 PDK1 MT-CO3 SLC25A19 AURKAIP1 RPL11 RASGRP2 PARP14 MARCKS IL4R STK17B GNG7 NSD3 DDX6 OGA SLC44A1 PPIL4 CELF1 MBTPS1 ARL4C PHB2 JUNB EIF3E NDUFA13 HBP1 ANXA6 GOLGA4 HNRNPAB ODC1 PPP1R14B TLE4 TCF4 PRP4K SYAP1 NABP1 CRELD2 TUBB4B SEC31A IFI30 FCGRT GNB5 BANK1 REEP5 CD82 MACF1 NCOR1 ABHD14A PSME1 MT-ATP6 USP3 SSR4 ATRX SEC14L1 DAZAP2 LRPAP1 RIOK3 ATP2B1 BLNK KDELR1 PPP1R35 XBP1 OST4 CLK1 IFI27L1 SMC5 FKBP11 HLA-DQA2 USP48 PHF3 CDC40 IQGAP1 ARL6IP1 RACK1 LMTK3 SFT2D2 USP14 NR3C1 RPS27 TP53INP1 GAB1 GABARAP POGZ ATP5F1D TXNDC15 ACTG1 UBE2S NFKBIA MATR3 ETS1 FUT8 ARHGAP9 ANKRD28 NCOA3 METRN PDIA4 VEGFB MBNL2 MAFG VPREB3 SEL1L UTRN UBE2H RHOG RPL35 SCPEP1 TAMALIN MYADM RPL36AL PLEKHO1 PDE7A CHMP1B GTPBP1 CALM2 LAT2 RPS3 HSP90B1 PRPF40A LITAF POLD4 ATP5MG CDV3 IDI1 CBL RPS12 EIF3D CEP57 ATP6V0B BTF3 NOP53 MARCHF1 DNAJB6 HINT1 GADD45A SMDT1 ZBTB38 CYB561A3 SMC4 SEPTIN6 ZBTB7A CCDC88A TENT5C MT-ND3 H1-10 NAXE EIF4A1 AKR1A1 FKBP2 BACH1 CD79B RPS25 TMEM154 EIF2AK3 TMF1 MAT2A RPL30 MAP4K4 CHD7 TUT4 P4HB UBC RPS20 PHF20L1 HLA-B RAB8B WAC ZNF292 MXD4 IER2 AHI1 KRTCAP2 UBR5 ARGLU1 SELENOS RPL36 EEF2 STIM2 HERC1 LMO4 WSB1 CYTIP TMEM59 ARHGAP24 EIF3L JMY LSM7 GSTP1 UBXN1 RESF1 PNPLA8 RPL18 CD27 NPC2 PABPN1 PRRC2C MBD2 ATXN7 SPAG4 SRSF10 SUGT1 GAK RBM25 TTC3 RPL23 ZNF644 SRPRB ZNRF3 DDX21 MYL6 SAMSN1 SKIL TAGAP CFAP410 DDX46 RPL5 H1-2 RAD9A PFDN5 ATXN1 TRA2B ANKRD11 ARIH1 SDC1 ARL6IP5 DUS1L IFT57 ARPC3 MKNK2 SDF2L1 LY86 FMNL1 CCPG1 RPS13 KLF6 CD52 SRRM1 PTBP1 VASP STAG2 IMPDH2 PMAIP1 AIM2 HOMER3 SLC20A1 UBL5 IL10RA PPP1R16B MT-ND2 DCP2 NAMPT SRSF5 PLEKHA2 PCMTD1 DNAJC10 RAB30 SP100 AUP1 CHORDC1 HNRNPA2B1 HLA-DPB1 ST6GAL1 SYF2 R3HDM2 CFL1 RPL36A COX7A2 CSNK1E GNAS CWC25 CLK4 MS4A1 OGT TNFAIP8 GRB2 IFI16 NUB1 WDR74 MSN RPL32 ISG20 ELF2 ABHD17A BAZ1A CACYBP CSNK1G2 CREBZF SLC3A2 HBA2 TLE5 AFF3 KMT2C SLAMF7 PDCD7 HNRNPL ATP1B3 KMT2E FXYD5 IRAG2 LMAN1 SELENOK ZFP36 SMCHD1 CREBRF DENND3 FAM133B NENF LSP1 CD74 KRR1 SIRAL2 NUCLEOLIN ZBTB1 ZNF506 SP110 RSRP1 CALM1 NAP1L1 THAP2 MANEA PRDM2 KMT2A HMGN2 RAB9A METRNL TRIM38 FAM53C CYBA MT-CO1 ZNF706 ISCA1 EIF4B TMEM107 ATF5 SHPRH LAPTM5 IRF1 GUSB RUBCNL ARID4A SURF1 LDLRAD4 CLMB ADAM28 HLA-DOB MBD4 ANKRD44 SIL1 SLTM MSI2 CYRIB CALU EEF1B2 PHKB OTULIN HSPB1 HLA-DMB GPR183 JAK1 TXNDC5 BAZ2A MRPS6 EMP3 EIF5 CHPF MT-ND4 SUB1 PACS1 RNF19A KRAS TGIF1 ZC3HAV1 RPL38 ARID5A RPL34 KDM4B HBB MED10 CD164 PHPT1 B4GALT1 HLA-A CIRBP NSA2 PPP3CA DNTTIP2 MAP4 TIPARP UBA52 TECR U2AF1 YME1L1 MANF MCL1 CCNT1 TNFRSF18 YBX3 ZFAND2A FAU GNA13 PNN PIM3 ERN1 GNB1 UBE2B RPL21 RPL31 ANKLE2 SEC61B FBXW7 RPAIN SELL HYI NFKBID STX7 ARID5B CALCOCO1 RPS9 LENG8 CD79A CMTM6 ST6GALNAC4 PGM3 SAFB2 ARPC2 DNAJC1 PPM1K DDX27 KLF3 CCDC186 ACTR2 HNRNPH3 PTPN6 ATF3 TSPYL2 DPP7 RPS5 YY1 ANKRD12 CITED2 GYPC KLHL6 WDR26 DDX3X ITSN2 DHX36 GALNT1 HNRNPD AKAP11 RIPOR2 CTSH RBMX PPP1R15A AKT2 EEIG1 ALKBH7 RPL14 OFD1 DDIT4 RPS15A MEI1 ITM2C SLC38A2 ADA2 RHOQ ZNF331 RASSF2 HNRNPA0 RPL24 TUBA1A TMEM259 RPS19 YPEL5 CD37 HSPA1A RPL28

Column: CTM2-11-e422-s008.xlsx-Sheet1-Unnamed_7
Caption: as well as DE (differentially expressed) genes in each cluster (Figure S2A and Table **S4**)  Supporting information  Click here for additional data file
Genes (1293): ZBTB24 IRAG2 TRIM38 TAF10 GLS TXNDC5 TNFRSF1B FNBP1 ST6GAL1 UBA52 TUBB4B JUNB CTNNB1 RPS29 CREB3L2 TMED4 MPG DPP7 H2BC5 SEPTIN9 RPS11 FTH1 CD55 HSPD1 ZNF644 PGM3 YY1 PSMD8 HLA-E ARF6 TRABD TCF3 EIF4B SLC38A2 ATXN1 TFRC RPL31 MCL1 PTMA EIF5 TNFRSF13B FOSB DNAJC15 HLA-DPA1 NR4A3 GLRX NT5C PACS1 YPEL3 RPS16 HSPB1 CLK4 MT-ND3 MAP4K4 ZEB2 PARP15 CCT5 STIM2 KLF2 EIF1 TRAF3IP3 RPL23A SRSF7 PTPN6 TRA2A MPHOSPH8 METRN TXNIP CDV3 RPL17 HLA-DRB1 STX11 CD40 NFKBIA PGLS POLR1F UBE2B DDX3X KDELR1 TTC3 STX7 RPL4 OGT PRMT2 NIN ZBTB44 GNAI2 KRTCAP2 NANS RPS7 UBC RPS21 DOCK8 TACC1 SP110 TPM4 AKAP9 CBL R3HDM2 CNPY3 LBH PLIN2 NUB1 B4GALT1 SUGT1 PABPC1 PKN2 NFAT5 INPP5D SSR3 SEC62 PIM2 DERL3 UBE2S AUP1 IER5 CIRBP ORAI2 PRPF38B RPL6 BCL11A RAC2 RAB8B SYF2 SLC3A2 FNDC3A RPL7A AHSA1 DDT ECI1 ZNF267 UBXN4 GALNT1 ABHD17A RRBP1 MAFG JCHAIN STK17B NACA ZNF24 ATP5MC2 GPR183 CCDC50 HBA1 RPL41 RPL27 UBE2H PPP1R14B PNPLA8 PHF20L1 PFN1 HNRNPA2B1 MDM4 CNOT2 PRDM2 PDIA4 RHOH CAPG ZFP36L2 VIM PFDN5 UBE2N PLEKHA2 STIP1 HBP1 USP3 SNRNP200 RPL12 HNRNPR HIVEP1 TOR3A POU2AF1 RBM5 RGS2 POLR2A SP140L CELF1 CCAR1 EEF1A1 SMCHD1 SELENOM TMEM243 MRPS6 DDX24 YME1L1 ZFAND5 HYI BRD7 FOXN3 HERC4 CHMP1B ATXN7 SPCS2 BCL2 BCAS2 TMF1 PKIG SECISBP2 HLA-B HSPA1B MT-CO3 PNP CSNK1E JSRP1 MED13L MARF1 PRDM1 FCHSD2 HSPA4 OTUD1 WIPF1 LENG8 TAGLN2 PPP3CA H4C3 FCGRT SELENOF SERBP1 CYTIP VPREB3 RPS5 RBM33 HBA2 POU2F2 PDIA6 TTC14 RPL18 RPL23 RPL37 CTSS SELL HLA-DRB5 TUBA1A LAPTM5 PCBP2 EIF3E CD69 SEL1L3 RBM25 HLA-DQA2 GNB5 MT-CYB TRAF5 CXCR5 HMGN2 MBD4 RPL21 ATRAID CDKN1B NFKBIZ BIRC6 NSD3 ROCK1 SLC20A1 AHI1 TOMM20 ATP5MJ ZC3HAV1 TYMP RPL14 ADAR LGALS3 ZBTB1 SPCS3 REL DDX21 DCP2 SLBP MT-ND4 SLC25A4 DENND4A HAX1 PPP1R10 VAMP2 TNFRSF13C MT-ATP8 BASP1 HERC1 CD38 ST13 MBNL1 TLN1 LMNA MESD RPL35 COXFA4 ADAM28 KMT2B DNAJC4 JMJD1C ARRDC2 BTG2 RPL32 EEF1B2 RAB9A CEP350 RNASET2 WDR43 LCP1 CFL2 RGCC SYNGR2 FGL2 SEPTIN6 CYB561A3 SPOCK2 GNB1 REEP5 INTS6 ERN1 CHD2 RNF19A AFF3 MARCKSL1 TLE4 ISCU GRK2 HNRNPL RAB30 LYL1 CCT6A MYADM MXD4 UBE2D2 AKIRIN1 CITED2 PTPN1 SEC61B UQCRH RASSF6 WDR26 RPL5 TENT5C MARCKS CWC25 ERP29 EEIG1 SON PDXK KAT6A SLC44A1 HNRNPAB FCRL5 RHOG ARL6IP5 SREK1 BACH1 NFKBID ORAI1 USP9X TRAPPC10 C1orf122 ATOX1 TRIM44 DNAJB9 TRAM1 KPNA2 GNAS CHST2 FKBP2 NFKB2 UBR5 RILPL2 ARID5A SIRAL2 SMC4 RPL10A PDE7A ZMYM2 SNX3 PPP1R12A SCPEP1 FYTTD1 DNAJB1 EIF4A1 CDKN2D RUNX3 HOPX CALR IGLL5 RPLP1 STK4 UTRN NR4A2 TMEM59 PLEKHO1 BOD1L1 RPS18 BAZ1A COPA UPF2 BTK TXNDC15 CHPF DDX39B BUD23 H3-3A H3-3B RASGRP2 SESN3 BRD1 MAP3K1 CD37 KLHL24 CKAP2 ATRX RESF1 PTPRCAP COX4I1 MTCH1 BCLAF1 RASSF2 ATM EHMT1 BTF3 LITAF IVNS1ABP IRF8 A1BG ZBTB10 IRF1 RPL22L1 KLF3 SMIM14 RPS27A ADA2 PLPP5 CNN2 YPEL5 CD79B CD19 VKORC1 RNMT POLR2L GADD45B TAGAP SMC5 RPL38 RASGEF1B LMAN2 KDM4B TPR ATP5ME WSB1 MECP2 FAM53C FCRL2 CD27 PARP14 ITGA6 LRRFIP1 ISCA1 TSC22D2 IRF2BP2 ARIH1 KIF5B EDEM2 MAP3K2 DNAJB4 U2AF1 HNRNPH1 SMARCB1 HOMER3 SLC25A3 CACYBP USP34 KRAS KLHL6 CREBRF KPNB1 GOLGA2 FAM76B MBD2 EIF4A2 BHLHE41 CNTRL HBB PLEKHF2 ITSN2 MAP3K8 MT-ND1 SLC25A5 TCF4 N4BP2L2 COX7C EBF1 TIPARP HLA-DMB TNRC6B SIK1 PHACTR1 AHCYL1 RPL9 SPATS2 ATP5F1D MACF1 SMDT1 SF1 NDUFA13 NSMCE3 NIBAN1 HNRNPA1 RPS15A SP100 CTSZ GUSB EPC1 FKBP11 FTL TMSB10 AKR1A1 MAN1A2 NKTR RPL34 NOP53 CHD1 SNX29 MZT2B RLF SP140 VEGFB MANF SEL1L PPP1R15B BCL2A1 ACTR2 KRT10 GAK RPL36 PIK3CG MYCBP2 BAZ2A UBA6 FCRLA GABARAP RGS19 CDK11A TTN KTN1 LIMD2 EIF4A3 PABPC4 SRPRB FAM89B GLA IRF4 CD22 H1-2 RPS14 VPS35 PNRC1 DAZAP2 CD48 JMY RPN2 ARSA CALU RPL27A HVCN1 CYFIP2 SLC25A19 TLR10 BPTF PMEPA1 DNAJC1 ZFAND2A CMTM6 STK17A FADS3 CHST12 MT-ND6 CD74 RER1 GRB2 MYDGF NCOA3 HSP90B1 PPP1R16B COBLL1 PPIG SKIL TLE5 GGA2 CNBP TUBA1B C11orf24 SRP14 JPT1 DNAJC21 SERTAD1 PRRC2C BCAS4 POLR1H GSTP1 SRRM1 OGA NEIL1 NDUFV3 GOLGA4 BTN2A2 ARHGAP24 CEP57 SHPRH PCM1 CLEC2B TRAM2 RAN NASP JUN GPBP1 COTL1 PCMTD1 SINHCAF TMEM140 RPSA CYRIA SEC24A ELF1 ARPC2 ANKLE2 MLEC KPNA4 ATP5MG CALM1 CXCR4 ANKRD36 MYL6 GTPBP1 PRKX PREX1 HDLBP PELI1 TMEM107 CCNI ERLEC1 MEF2A ARGLU1 TMEM238 RAD9A GNA13 ANP32B RSF1 TCF25 PHF20 OTULIN CLMB RALGAPA1 ETS1 SAMSN1 FAU JAK1 SNX9 AKAP11 RPL11 CFLAR GADD45A ACAP1 TMA7 MZB1 SUB1 BBX PTPRC RPS24 FCMR RERE DDX27 CD81 SGK1 SLC4A7 PMM2 HNRNPA3 RYBP ELL2 JOSD1 IER2 BLNK SLC75A1 KRR1 ST6GALNAC4 RAB11FIP1 EMP3 GAB1 EIF2AK3 ACBD3 KMT2A CADM1 CYLD CD79A GOLGB1 DAP OST4 ZFP36L1 SMC3 NENF POLD4 CHD7 OFD1 DERL1 PDK1 RPS28 DNAJA1 UBB ANKRD11 RHOQ WASF2 POGZ RPL28 TUT4 GNG5 RPLP2 MATR3 SERPINB9 UQCRQ CYBC1 YBX1 OS9 MRFAP1 TOB2 BDP1 ORMDL1 CNPY2 MAT2A TMED2 DAD1 ANKRD44 TRA2B ALG13 ANKRD28 FOS JUND OSER1 TUBA4A SDF2L1 H2AC6 KDM5A H2BC11 HM13 NBEAL1 CD164 CCDC186 LMAN1 PTBP1 ZNF331 PRP4K LNPEP IFI30 RALGPS2 SRSF10 LPIN1 SEC14L1 FUS WASHC4 SET SPAG9 PMAIP1 LAT2 ATP5F1E HINT1 EP300 LSM7 PAF1 CPEB4 ATOSA UBXN1 ASH1L MEAF6 RICTOR HSPE1 TOPORS STAG2 SMAP2 RASGRP1 CYTH1 FAM107B HNRNPDL SCAF11 SAFB2 CNOT6L PHB2 ATP1B3 XRN1 FOXP1 GPSM3 SLC7A5 SFT2D2 SMARCE1 ZFP36 HLA-F RSRP1 RBM38 TNFAIP8 TXNL4A ARHGAP25 RPL24 DESI1 TMSB4X SDE2 SPCS1 IMPDH2 RPS19 CXXC5 PPM1K CREM EIF3D ZBP1 FAM133B KDELR2 IDI1 SENP6 TAPBP ARID4A KDM6B FBXW7 USP14 ALKBH7 RPAIN ACADVL MBNL2 WHAMM RNF213 GTF2B EVI2B RUBCNL SDC1 RPS27 CRELD2 AMD1 MKNK2 NDUFB11 SSR4 UBE2M AIM2 PNN RPL22 ITGA4 DDX46 HSPA5 MXD1 SPEN NAXE RPS26 CCNL1 CLK1 TMEM154 HNRNPH3 UBALD2 BST2 STAT3 CREBZF GAPDH MAPKAPK2 EMD CTDNEP1 TNFRSF17 NFATC2IP BORCS7 SNX2 SRSF5 SFSWAP FGFR1OP2 HLA-DQA1 LDLRAD4 AQP3 FNBP4 MT-ND2 UCP2 NFKB1 AKT2 DENND3 PIKFYVE RFTN1 ZRANB2 PAX5 DUSP5 EEF2 PIM3 SLC1A5 CFL1 ANTKMT LPP TRIB1 TMBIM6 AHNAK ACTG1 RPS20 RPS25 HLA-DRA ANKRD12 NCF1 CUL3 ARHGAP9 SLAMF7 SRSF2 ARID4B SOCS4 GNG7 LMO4 DUSP2 SMARCC1 HSPA1A SELENOK ADD1 CYBB SPINK2 GLIPR1 COX7A2 TIMP2 YWHAB RBMX SEC11C TMEM147 ATF3 PIM1 RPL36AL N4BP2L1 PDE4B DUSP1 RPS4Y1 HLA-DQB1 MBP SAT1 PHPT1 ATF4 DHX36 RAPGEF1 VPS37B FIS1 TECR AFF4 EIF3L RPS10 IFI16 MT-ND4L MT-ATP6 FXR1 ANKRD37 KMT2C HNRNPUL1 MAP4 ATXN2 EIF3B LYN MANEA ARFGAP3 RPS12 SLTM S100A6 UQCRB USP7 CTBS NUCLEOLIN BLOC1S6 CYRIB BCL2L11 EIF2S3 TAMALIN AURKAIP1 HLA-DOB UBE2Z CD82 FMNL1 ANAPC16 ATP1A1 BANK1 FCRL1 EIF1B NUCB2 MTPN PRDX2 PRDX4 LTB RPL13 ENTPD1 HSPH1 RPL39 SWAP70 WDR33 NPIPB5 CDC40 CCPG1 CALCOCO1 HMGB1 AKAP17A USP48 NAMPT CD63 ZNF706 RPS3A P4HB SURF1 EIF2S2 RPS8 ZBTB38 FCER2 RPL19 PHF3 DDIT4 MSN TGOLN2 P2RX5 SQSTM1 PABPN1 TMED10 HSPA9 VASP SLC25A36 MT-CO2 RIOK3 EDEM1 USP15 HNRNPU MBTPS1 NPC2 ARID5B EZR TOMM7 EML4 PRKCB GCC2 HSPA8 NAP1L1 USP36 MARCHF9 CD47 ZNF292 NGLY1 DNAJC7 SF3B1 LUC7L3 HLA-A CSNK1D GYPC MS4A1 ITM2C CD44 SERP1 ICAM1 FXYD5 IDS YBX3 PXK CD83 UVRAG RBM39 RABAC1 TNFRSF18 TMEM205 DDX5 NFE2L2 ZNF721 ATF7IP SYPL1 TNFAIP3 CCR7 TPST2 CTSH KLF13 FOXO3 MFAP1 SMG1 SRGN KLF6 RSRC2 SPIB NR4A1 RPL3 DEK ELF2 MT-CO1 USP11 PHGDH TMEM208 GBP4 ANXA6 HNRNPD TSPAN33 BTG3 HMGB2 ANKRD13A TAF7 GLCCI1 RPL30 MEI1 ARL6IP1 CCNT1 RAB21 MT-ND5 HLA-DMA SDCBP MARCHF1 PNISR DAPP1 PPP4R2 TRAF4 PSME1 MAP2K2 HLA-DPB1 PHKB FLNA RPS9 BLK CUTA MEF2C CSNK1G2 CCDC88A PDCD7 BRD2 SEC31A SELENOS ELOVL5 IL4R PJA2 TSC22D3 NDUFC2 RPL29 NSA2 NCOR1 SPTAN1 RBIS BIRC3 TMEM258 LGALS1 CYBA SIL1 ACTB CREBBP CD52 MSI2 LY86 TMEM156 ZNF207 CNOT4 SND1 SETD2 BRI3 USP8 DIAPH1 ODC1 DDX6 SSH2 ZNRF3 TGFB1 IFT57 BTG1 SLC2A3 RANBP2 RPS6 SRPRA G3BP2 ERO1B ZBTB7A HNRNPA0 PRDX1 RPL13A ABHD14A REV3L CFAP410 WAC CDK2AP2 HOOK3 HSP90AA1 IFI27L1 ZBTB43 MED13 SEC61G USF2 TGIF1 RACK1 ARL4C NAA50 STRBP TAF1D CELF2 RPS2 SLC38A1 UBL5 ARPC3 SRSF11 DRAM2 NPM1 DDOST CHD4 PCSK7 MOB1A METAP2 PRPF40A KHDRBS1 R3HDM4 SYAP1 CD53 LSP1 KDM2A HERPUD1 TBC1D22A ATP2B1 SUZ12 PRNP C5orf24 TPT1 DDX17 MED10 FUT8 GAS6 DNTTIP2 UBE2I PPIL4 YTHDC1 ITGB1 THAP2 MAP1LC3B CALM2 UFM1 REX1BD SRRM2 RAD21 DUSP4 WNK1 CDKN1A PPP1R35 IL10RA TMEM14C ISG20 H2BC12 DUS1L MAN1A1 ATF5 DNAJB6 SERF2 PARP1 DHRS7 CHORDC1 RPN1 RPSA2 NIPBL ZNF506 TCEA1 LRPAP1 WDR74 MALT1 MIS18BP1 TP53INP1 PHF1 IER3 SH3BP5 RPL36A IQGAP1 XBP1 ARHGEF1 RPS3 H2AC18 YWHAZ AIG1 METRNL CLPTM1L HSP90AB1 H1-10 KMT2E CSK SPAG4 RPS13 NABP1 ID3 PAK2 XPO1 BRD4 FNDC3B TSPYL2 ICAM3 TOP1 AKAP13 OSBPL8 NUFIP2 RBM6 RIPOR2 DNAJC10 RPS23 SFPQ SKAP2 ATP6V0B CEBPZ MDM2 MIDN PPIB NR3C1 PPP4R3A TMEM259 BRD9 CORO1A HYOU1 PPP1R15A EIF2AK4 LY9 VPS13C
